Gene lists read by software from the paper's tables and supplementary files (Rummagene). Names were converted to human gene symbols, whatever the organism studied; row order is not kept.

Genes (266): FGF12, DUSP16, MAP3K14, DUSP5, GADD45B, GNA12, MAPK12, TGFBR1, PDGFRA, RPS6KA1, MAP3K20, PAK2, DUSP8, RASGRP4, MAP3K4, RASGRP2, ARRB2, MAP4K1, CACNA1A, JUN, RPS6KA3, DUSP1, TRAF6, PLA2G1B, PAK1, DUSP10, PLA2G10, PDGFA, MAP4K3, FASLG, MOS, NFKB1, NFATC2, PRKCA, PLA2G2C, CASP3, FGF6, FGF10, ARRB1, IL1A, FGFR4, FGF3, HSPA8, MECOM, FLNB, PPP3CB, PDGFB, CACNA1H, TAOK3, PLA2G2E, PPP3CA, MAP3K5, FGFR2, FGF11, RAF1, MAPK9, PLA2G4B, PLA2G4E, DDIT3, NR4A1, FGFR3, MAPT, NLK, PLA2G5, AKT2, RASA2, MAPK14, CHUK, CACNA1C, PTPN5, GADD45A, RPS6KA2, NTF3, GADD45G, FGF13, MAP3K2, TNF, FGF23, JMJD7-PLA2G4B, TAB1, RAP1B, PLA2G2D, HSPA1A, CACNG7, JUND, RELB, RAPGEF2, NTRK1, MAPKAPK3, FGF9, NGF, MAP3K6, HRAS, PRKACA, SRF, LAMTOR3, AKT1, CACNA1E, RRAS, SOS1, RAC3, CACNB2, CACNA1S, MAPK3, RASGRP3, SOS2, PPM1A, MAP3K7, FLNA, FGF18, DUSP4, MAP3K1, CACNG5, EGF, RASGRF2, MAP3K12, MAPK8IP3, TP53, FGF7, CACNA1I, MAPK8IP1, MAP2K7, MAP2K6, MKNK1, RASA1, FGF17, TGFB2, PLA2G4A, PRKCB, EGFR, IL1R2, RASGRP1, MAPK13, NFATC4, DUSP7, HSPA1B, MAP3K3, STK3, CRK, STK4, DUSP6, ATF2, PLA2G12B, PRKX, RAP1A, NTF4, FGF21, GNG12, MAX, DUSP9, CACNG1, MAPK11, CACNG6, STMN1, CACNA2D3, IKBKB, MAPK8IP2, CDC42, FGF14, PRKCG, CACNB1, IL1B, NRAS, MKNK2, PPP3CC, TAOK1, DUSP3, CACNG4, FGF16, PPP3R1, PTPN7, MAP4K4, RPS6KA4, PTPRR, PRKACG, MAP2K5, TRAF2, ELK1, ECSIT, PLA2G6, NTRK2, MEF2C, CACNB4, CDC25B, IKBKG, MAP3K11, PLA2G3, MAP2K4, MAP3K13, PLA2G2A, CACNG2, GRB2, HSPA2, MAP2K1, HSPA1L, TGFB1, FGF19, FOS, FLNC, KRAS, MAP2K2, CACNG8, CD14, PDGFRB, MAPK10, DAXX, AKT3, MAPKAPK5, TNFRSF1A, CACNA1F, CACNB3, CACNA2D4, PPP5C, DUSP14, PLA2G12A, BRAF, MRAS, PPP3R2, CACNG3, PPM1B, MAP2K3, IL1R1, CACNA1B, MAPK8, ELK4, CACNA2D1, FGF8, FGF4, TGFB3, MAPK1, DUSP2, RAC2, TGFBR2, CACNA2D2, RAC1, MAPK7, RASGRF1, TAOK2, CACNA1G, FGF5, FGF22, HSPB1, NFKB2, NF1, CHP2, PRKACB, MAPKAPK2, RPS6KA5, FGF1, ATF4, RELA, MAP3K8, RPS6KA6, CRKL, MYC, FAS, FGFR1, BDNF, MAP4K2, FGF2, FGF20, PLA2G2F, TAB2, RRAS2, CACNA1D, HSPA6
Column: pgen.1006501.s007.xlsx-Sheet1-KEGG_MAPK_SIGNALING_PATHWAY
Caption: We also examined the frequency of alterations in the MAPK pathway (gene set in **S6 Table**)  KEGG MAPK gene set.(XLSX)  Click here for additional data file

Genes (346): TGFBR2, EPHA3, IKZF1, CUX1, IKZF3, HSP90AA1, DOT1L, JAK2, GLI1, CDK4, CTCF, BARD1, BRIP1, BIRC3, EPHB6, FLT3, PAG1, NFE2L2, FGFR1, MSH2, IRF8, PIK3C3, PTPN11, NCOR2, DAXX, SPTA1, TP53, ERCC4, MUTYH, PDCD11, AKT2, LRP1B, MAP3K14, ESR1, BACH1, POT1, MCL1, CDK8, CCT6B, PCLO, BRD4, TRAF5, FGF3, MAP3K6, ABRAXAS1, TSC2, FANCF, EPHB1, MTOR, MERTK, SDHC, TRAF2, EXOSC6, CPS1, MYC, MAP2K1, FOXO3, PPP2R1A, NOTCH3, FGF7, EMSY, AXIN1, ASXL1, ERBB4, RAD51D, RARA, GNAS, HDAC7, GTSE1, ELP2, GRIN2A, ETV6, FANCE, HRAS, FGF23, IL7R, NT5C2, CSF1R, BRAF, IRF4, PARP2, STAT4, IGF1R, GNA13, FLCN, DNMT3A, AMER1, CD36, IKBKE, AR, PRKAR1A, ATRX, MAP2K2, RB1, RAD50, SETD2, CDKN1B, TCL1A, CDKN2A, H1-3, SOX2, MAP3K1, FLT4, NF2, FOXP1, RUNX1T1, MRE11, TIPARP, NRAS, LEF1, HLA-A, KIT, CREBBP, SDHA, WDR90, GATA2, ZNF217, FANCA, TNFAIP3, HSD3B1, GATA4, PTPRD, ROS1, FLYWCH1, RET, PTPRO, TYK2, SMC1A, CARD11, INSRR, CASP8, MITF, ATM, MYD88, FBXW7, BCL2, TLL2, BCL11B, ARID1A, NOTCH2, LRRK2, ZNF24, ERBB3, PRDM1, INPP4B, CDK6, PAK3, NUP93, PARP4, MYCL, ALOX12B, MAP3K13, ERBB2, PIK3CG, CKS1B, S1PR2, MAF, AKT3, BRCA1, CD79B, FOXO1, FGF12, PBRM1, ETS1, CAD, DIS3, KDM5C, TRRAP, BRCA2, MSH6, PDCD1LG2, SMO, KDM5A, SPOP, SETBP1, BLM, JAK1, PDGFRB, KRAS, STK11, H1-4, MED12, NSD1, AXL, PC, IRS2, FANCM, PIK3R1, BTG2, CRBN, BCL2L2, KAT6A, NOTCH1, PIK3C2G, KLHL6, FANCG, MDM2, MYO18A, JUN, RPTOR, ARID2, RNF43, SUFU, ATR, SRSF2, MAP2K4, PRKN, MYCN, DDR2, RAD54L, EPHA5, VHL, NFKBIA, HGF, CDC73, PASK, KDM2B, DTX1, PLCG2, FANCC, PNRC1, DKC1, GATA3, RELN, KDM4C, KDM6A, WT1, KDR, RAD52, PTCH1, PMS2, ECT2L, FGFR4, NF1, FGFR3, CD79A, JAK3, CRLF2, NCOR1, EZH2, MSH3, INSR, CHEK2, MLH1, FANCD2, RAD51C, MPL, MET, SBDS, FGF19, PARP1, TET2, KEAP1, SYK, SGK1, SH2B3, PALB2, CIC, NTRK1, IDH1, KMT2A, NBN, EP300, SPEN, AURKA, DUSP2, EPHA7, INPP5D, GSK3B, FANCL, PIM1, BCOR, RAD21, SOCS1, TSC1, CDKN2B, HOXA3, MAPK1, LMO1, YY1AP1, JARID2, CUL4A, FBXO11, CYP17A1, APH1A, NOD1, ABL1, MDM4, CCND1, EGFR, CHUK, IDH2, FAF1, XRCC3, CXCR4, TBX3, CD274, TNFRSF11A, NSD2, SMAD2, NTRK3, XBP1, INHBA, CDK12, NKX2-1, TSHR, FANCI, BCL6, PDK1, AKT1, TAF1, GNAQ, RPA1, CILK1, RICTOR, STAT6, TOP1, MST1R, BRSK1, PRSS8, XPO1, ARHGAP26, FOXL2, ZNF703, KMT2C, ADGRA2, STAG2, APCDD1, NUP98, APC, PIK3CA, PREX2, SMARCA4, CDC50A, TBL1XR1, MKI67, PRKDC, PTEN, CBL, ALK, FRS2, FLT1, TCF3, NOTCH4, CEBPA, FAT3
Column: pgen.1006501.s002.xlsx-Sheet1-Gene
Caption: All data are available in **S1 Table**  Complete data.Column names are as follows: Patient.ID (unique identifier for each patient), Sample.ID (unique identifier for each sample sent to Foundation Medicine), Primary_Relapse (disease state at time of sample collection), Has.Multiple.Samples (whether we collected multiple samples from the same patient), Coverage (average sequencing depth of coverage as reported by Foundation Medicine), Event.Category (type of variant; “known” and “likely” are considered “suspected drivers”, “ambiguous” and “unknown” are variants of unknown significance), Lesion (genetic variant, allele fraction, number of supporting reads), Gene (gene containing the variant), Event (type of variant), Age.at.Diagnosis (age of patient in months), Stage (neuroblastoma stage from the International Neuroblastoma Staging System), COG.Risk.Group (risk categorization from the Children’s Oncology Group), MYCN.Gene.Status (MYCN gene amplification status), DNA.Index (tumor cell ploidy), Pathology.Grade (histology classification), Therapy.Recieved (whether patient had received therapy at time of biopsy), HR.induction.chemo (high-risk induction chemotherapy), HR.consolidation.chemo (high-risk consolidation chemotherapy), Radiation.therapy (radiation therapy), MIBG.therapy (metaiodobenzylguanadine therapy), Isotretinoin.therapy (isotretinoin therapy), Anti.GD2.immunotherapy (antibody therapy targeting the GD2 protein), IR.chemo (intermediate risk chemotherapy), Targeted.Treatment.FM (whether patient received targeted treatment based on Foundation Medicine sequencing results), Response.FM.Based.Therapy (how patient responded to targeted therapy based on Foundation Medicine sequencing results: PD = progressive disease, SD = stable disease, PR = partial response, CR = complete response), Duration.Response (duration of patient’s response to therapy based on Foundation Medicine sequencing results). No data: data was not made available. N/A, NA: Not Applicable. Unknown: Physician did not have data.(XLSX)  Click here for additional data file

Genes (505): FAS, APH1A, EPHA3, STK11, PTCH1, ZRSR2, MAN1B1, PIK3CA, RNF43, CYP1B1, PMS2, FGF23, HSP90AA1, B2M, ABCC4, RPS14, KDM5A, H2AC16, PTPN2, NSD1, DOT1L, PCLO, CYP3A5, CHD2, DUSP9, TGFBR2, PRDM1, MPL, EZH2, ZNF703, FGFR3, PIM1, HDAC7, IGF1, PIK3C2G, SLC22A2, SYK, SLC19A1, MAP2K2, MAP3K13, FANCI, FANCL, RAD51, ARAF, CDKN2A, EXOSC6, NTRK3, RAD52, FGF14, TOP1, SULT1A1, NOTCH3, CHEK2, PAK3, HDAC4, MDM2, RPL35A, ELP2, SPEN, GNA13, SMC1A, KDM2B, NT5C2, VEGFA, CYP17A1, PTPN11, AKT3, CD58, MAGED1, MUTYH, SPOP, MAF, RAD51C, RPS26, FANCF, ESR2, SOD2, IGF2, PRKDC, PCBP1, FANCM, SOCS2, JUN, WT1, TRAF5, TLL2, JARID2, PAG1, IRF1, CD79A, H2BC11, YY1AP1, GRIN2A, CDK4, RELN, RAF1, SOCS1, CKS1B, H1-3, H1-2, TRAF3, ATR, MAP2K4, SMARCB1, PTPN6, NQO1, ATRX, PRKAR1A, IGL, SF3B1, SGK1, TRAF2, FANCG, BRSK1, MAP3K14, BAP1, MKI67, MAP3K1, BTK, NOD1, MLH1, FBXW7, MITF, CYP2D6, ETV6, RICTOR, CAD, TENT5C, RPTOR, EMSY, SZRD1, NCSTN, CD36, FGF4, SERP2, UMPS, SMAD4, ETS1, LEF1, CASP8, CRBN, PDGFRA, FAF1, H2AC6, TSC2, INPP5D, RPL13, IKZF3, ERBB2, TMPRSS2, FANCA, FGF6, CRLF2, AMER1, CDH1, U2AF1, GADD45B, MSH2, EPHB1, NKX2-1, CDKN2C, XBP1, AXIN1, EP300, STAT4, IRF4, MAP3K7, BRD4, CBL, RARA, RHOA, CXCR4, ITPA, APC, ERG, CTNNA1, IGK, TET2, MYCN, ZNF24, PLCG2, DPYD, SMARCD1, TSC1, KRAS, FAT3, PARP4, MEN1, KMT2C, BLM, GNA12, ETV1, PIK3R2, EBF1, CD79B, CEBPA, DKC1, LRRK2, PRSS8, ERBB4, FGF19, ABL1, H2AC17, FOXO1, KMT2A, RPL11, PARP3, CDC73, NTRK1, UGT1A1, FOXL2, IRF8, SOX10, PDGFRB, DDX3X, S1PR2, CILK1, NF2, XPO1, ARID2, NPM1, CBFB, FHIT, KAT6A, MEF2C, BCR, SMO, VHL, DTX1, ASXL1, FLCN, ETV5, IKZF1, FANCD2, KDM4C, INPP4B, IL7R, ASMTL, EPHA5, MYC, TNFRSF11A, MED12, MRE11, CCN6, CDKN2B, CDK12, CSF1R, BCL7A, SUFU, CSF3R, MTOR, RAD51D, GSTP1, TPMT, PALB2, CREBBP, MYCL, IKZF2, CRKL, CTNNB1, FGFR4, MET, PAK5, SBDS, SDHC, NSD2, NCOR1, HRAS, CTCF, RASGEF1A, EPHA7, RUNX1T1, ALK, H3C2, PC, TBX3, TCF3, MTHFR, CPS1, STAT3, LRP1B, TP53, CDC50A, ZMYM3, H2AC11, ESR1, CDK8, BRCA2, FBXO31, IDH1, PIK3CG, JAK1, FBXO11, BACH1, RAD21, TUSC3, SDHD, RAD54L, EED, NUP98, PBRM1, FRS2, ID3, BRCA1, SMARCA4, ACTB, H2BC17, FGF3, BCL2L2, STAG2, CYP3A4, HDAC1, STAT5B, TBL1XR1, ARID1A, NBN, MAFB, PTPRO, BCOR, P2RY8, FANCE, LMO1, ETV4, TNFRSF17, PPP2R1A, FCGR3A, GATA2, EGFR, GSK3B, GNAS, TRG, FGFR2, U2AF2, HLA-A, EWSR1, BCL11B, NOTCH2, FANCC, KLHL6, SOCS3, GNA11, CUL4A, CYP2C19, CCND1, BARD1, GNAQ, ABCG2, ECT2L, TYK2, BRIP1, ARHGAP26, PARP2, DNMT3A, TYMS, RET, REL, CARD11, FLT3, WDR90, TAF1, EPOR, RAD51B, FLYWCH1, ROS1, KIT, JAK3, PIK3R1, GID4, STAT5A, BTG2, INHBA, FOXO3, CCND3, APCDD1, KEAP1, HGF, SMC3, BRAF, PIK3C3, STAT6, MSH6, TRRAP, RAD50, FOXP1, NF1, MAPK1, CCND2, DNM2, CD22, IDH2, ATM, IGF1R, BCL10, CIITA, PNRC1, IRS2, MEF2B, NTRK2, JAK2, SETBP1, NFKBIA, SRC, BCL2, CCNE1, KDR, ARFRP1, DDR2, NRAS, ABCB1, MYO18A, BTLA, PDCD1, CUX1, MSH3, NFE2L2, CHUK, NRP2, SLCO1B3, BIRC3, SUZ12, NOTCH1, IKBKE, ZNF217, CDKN1B, PARP1, HNF1A, CDK6, MAP2K1, SETD2, MALT1, ADGRA2, CD274, MYD88, FGF7, BCORL1, KDM5C, H2BC12, MDM4, RB1, SDHA, CCT6B, BCL6, MCL1, CHEK1, PHF6, FIP1L1, PASK, AR, CD70, DIS3, RPL15, AURKA, NUP93, NCOR2, TNFAIP3, KDM6A, MAP3K6, TIPARP, FGF12, PDCD11, RPA1, IGH, AURKB, FLT1, FLT4, SRSF2, TP63, H1-4, SDHB, PTEN, ERCC2, POT1, DUSP2, SMARCA1, TSHR, FGFR1, XRCC3, AKT2, PAX5, CUL4B, PDK1, SOX2, RPS19, CIC, PDCD1LG2, SH2B3, AKT1, TNFRSF14, SMAD2, AXL, MIB1, NOTCH4, GTSE1, ALOX12B, DAXX, GATA3, RUNX1, FGF10, CYP2C8, TCL1A, LRP2, BTG1, ABCC2, GATA1, ERBB3
Column: pgen.1006501.s004.xlsx-F1_Gene_Lists-D2
Caption: T6b baitset, and 64 with the D2 baitset. All sequenced genes are listed in **S3 Table**  FoundationOne gene lists.Complete list of all sequenced genes in each FoundationOne test. Second tab indicates which test(s) were used for each patient.(XLSX)  Click here for additional data file

Genes (322): CRBN, GNA11, ERBB4, IGF2, MUTYH, ARAF, CEBPA, MTHFR, NFKBIA, ATM, SPOP, RPA1, CDK8, IDH2, ALK, BCL2L2, SMAD2, EGFR, NF1, KDR, GID4, KMT2A, GSTP1, HRAS, PNRC1, CBFB, RAD51B, TNFAIP3, VHL, SYK, PIK3R1, MYC, BAP1, EPHB1, PRKAR1A, BCOR, NOTCH3, KEAP1, NF2, KDM5A, SLC19A1, RET, GNA13, AKT3, KDM6A, MYCN, MRE11, GRIN2A, MED12, MDM4, STAG2, FGFR3, FGF14, ETV4, FANCL, SMARCB1, STK11, RAD54L, RNF43, BTG1, MAP3K1, DIS3, SRC, TBX3, MAP2K4, GNAS, SOX10, IKZF1, FANCD2, NTRK1, BCR, FANCI, ABCC4, IDH1, EPHA3, CREBBP, RPTOR, MLH1, TYMS, ESR2, CCND3, PAX5, CTCF, LRP2, RUNX1, RAD51D, RB1, ETV1, MTOR, SPEN, CHEK1, MCL1, TSC1, CYP2D6, CCND2, FGF23, ADGRA2, FOXL2, JAK3, RAD50, FANCE, IGF1R, CTNNB1, DOT1L, TIPARP, IGF1, FGF3, TMPRSS2, BRCA2, PRSS8, BCL6, BCL2, AMER1, APCDD1, SMAD4, SH2B3, GSK3B, EPHA5, SUFU, CDK12, ABCB1, PRDM1, RAF1, CHEK2, FANCF, IRF4, SOD2, ATR, EZH2, GATA3, PAK5, PDK1, ETV5, MEN1, MSH6, NUP93, FANCC, RAD51, REL, ETV6, ZNF217, PDGFRB, JAK1, SZRD1, ERBB3, NKX2-1, CCN6, CHUK, CDC73, IKBKE, TET2, ERBB2, BRIP1, FLT3, IRS2, FGF19, PDGFRA, MSH2, PTEN, JAK2, NQO1, KDM5C, CASP8, BACH1, PARP3, TENT5C, CDKN1B, NRAS, FGF10, SOCS1, MAP2K1, PALB2, NOTCH4, ATRX, MITF, EWSR1, CYP3A5, FGF12, MET, RARA, BCORL1, KIT, DPYD, AURKA, ABCC2, TNFRSF14, ROS1, AXL, TOP1, SOX2, GNAQ, SMO, PTCH1, FANCG, NTRK3, CDH1, FANCA, LMO1, NSD1, ARID2, CYP3A4, TSC2, PAK3, VEGFA, WT1, DAXX, CSF1R, NBN, ALOX12B, PBRM1, PRKDC, MAN1B1, TGFBR2, MYD88, PPP2R1A, NCOR1, NOTCH1, SMARCD1, MYCL, JUN, FLT4, RAD51C, SMARCA4, SULT1A1, STAT4, CBL, FGFR4, NRP2, UGT1A1, BLM, RUNX1T1, CD79B, NTRK2, CRKL, MPL, CYP17A1, ABL1, DNMT3A, ESR1, CYP1B1, FANCM, CUL4A, PIK3R2, CCND1, FGF4, ERG, AKT2, NOTCH2, EP300, MDM2, TPMT, XRCC3, MAP2K2, PTPN11, GATA1, PARP2, BRAF, AR, HLA-A, FGF6, MEF2B, CIC, TRRAP, ARID1A, PIK3C3, FLT1, KLHL6, MAP3K13, NPM1, UMPS, NFE2L2, CTNNA1, HGF, CCNE1, KAT6A, IL7R, CUL4B, BARD1, CDKN2B, PARP4, BRCA1, PIK3CG, SETD2, ERCC2, TP53, AKT1, FGFR2, AURKB, FGF7, ARFRP1, INHBA, GATA2, PMS2, CDKN2A, DDR2, CDK6, RAD52, CRLF2, LRP1B, FGFR1, PIK3C2G, CDKN2C, EMSY, CD79A, FBXW7, ZNF703, FAT3, ABCG2, PIK3CA, SF3B1, PARP1, CARD11, RICTOR, ITPA, ASXL1, APC, TSHR, CDK4, BTK, XPO1, KRAS, FCGR3A
Column: pgen.1006501.s004.xlsx-F1_Gene_Lists-T5a

Genes (410): ECT2L, PIK3C3, PTPN6, CDH1, BCORL1, PIK3R2, MYCL, PTPN2, NTRK2, TSC1, MAN1B1, GSK3B, ATM, SETD2, CUL4B, HRAS, FANCI, IRF1, MCL1, IDH2, BCL6, CRKL, SUFU, ZNF217, PIK3C2G, BIRC3, SRSF2, MDM2, ARFRP1, MED12, RAD51C, ARHGAP26, BCL11B, NF1, AKT1, FGF3, FANCA, NBN, CHEK1, ZRSR2, GNA13, AURKB, IRF4, CUX1, CDC73, TBX3, FIP1L1, ZNF703, EMSY, WT1, SLC22A2, CDKN2B, IRS2, CHEK2, RAD52, FLT4, BARD1, ERBB2, FGF19, TGFBR2, MAP3K13, EPHA3, PIK3CG, U2AF2, BCL7A, MSH6, PHF6, MET, MRE11, SMAD2, ADGRA2, FANCM, H1-4, CHUK, EPHA5, APH1A, DIS3, IDH1, BAP1, TSHR, SLC19A1, BTG2, FCGR3A, EGFR, IGF2, FGFR4, CUL4A, FGF23, SPEN, SMARCB1, PMS2, KDM4C, AMER1, CYP2C19, TNFRSF14, EPHA7, IGF1R, FANCL, FGFR1, NFE2L2, SMC1A, ATRX, CD274, TOP1, APCDD1, SMARCD1, CTNNA1, TRAF5, JUN, VHL, JAK2, RAD51B, CTCF, XBP1, MSH2, PRDM1, CDK8, FGF12, PARP1, MUTYH, MAP2K4, CYP17A1, SPOP, CCND3, PIK3R1, STAT4, DOT1L, RELN, KLHL6, SOX10, ERBB4, NTRK3, ZMYM3, CYP3A5, AKT3, GNAS, BRCA1, CEBPA, JAK3, FOXL2, FAS, ETV5, STAT3, IL7R, DDR2, DUSP9, AURKA, PARP2, ARID1A, PRSS8, ARID2, MAP2K1, NTRK1, ERG, TNFRSF17, MYD88, EWSR1, FGF6, MTHFR, RICTOR, ETV1, IKBKE, SOCS1, FANCC, AKT2, ACTB, CARD11, FAT3, SETBP1, PAK3, INPP5D, AXL, PALB2, STK11, SUZ12, NOTCH3, JAK1, CBL, BCL2L2, BACH1, TNFRSF11A, FGFR2, GRIN2A, RAD51, MEF2B, FANCD2, TRRAP, TSC2, LRRK2, DPYD, LEF1, TP53, BCR, ERCC2, KEAP1, IGF1, MAP3K7, GATA3, TRAF2, MDM4, UMPS, PDK1, MEN1, TIPARP, NUP93, GATA2, PTEN, XRCC3, DUSP2, H1-2, H3C2, PAG1, MAP3K14, KDM5A, MLH1, CTNNB1, ABCB1, JARID2, B2M, CYP2D6, ETV6, TENT5C, RAF1, CCN6, ABCG2, KDR, IRF8, CD79B, FGF14, TRAF3, UGT1A1, REL, ABL1, PAX5, LRP1B, CDKN2A, FLCN, PARP4, ROS1, KDM5C, SF3B1, MPL, SMO, BTG1, MEF2C, MYCN, STAG2, CDK6, CREBBP, ESR1, NCSTN, U2AF1, NUP98, EP300, SMARCA1, SMC3, FBXW7, SYK, CD79A, RPTOR, ABCC4, FANCE, ESR2, MTOR, MAP3K1, GSTP1, ARAF, RUNX1T1, BTK, PBRM1, CYP2C8, BRAF, NOTCH4, FOXO3, CDK12, CRBN, EZH2, NQO1, NF2, PRKDC, CD70, SH2B3, DAXX, KDM2B, GNA11, TMPRSS2, LRP2, ERBB3, AR, HDAC4, SGK1, HGF, KMT2A, FGF10, NRAS, NRP2, NSD1, P2RY8, TCF3, NCOR1, CDKN1B, GID4, KRAS, BCOR, MAP2K2, RAD50, PPP2R1A, BCL2, ATR, INHBA, KIT, NFKBIA, SOX2, NOTCH2, ALK, TPMT, RB1, CSF1R, PAK5, PTPN11, CCND1, SMARCA4, NT5C2, SRC, BCL10, FGF7, ABCC2, CYP3A4, PCLO, TET2, TYK2, FLT3, EPHB1, PNRC1, H2AC11, XPO1, SMAD4, CBFB, PARP3, MAGED1, GNAQ, RUNX1, ID3, BRCA2, RAD54L, DNM2, NKX2-1, CCND2, FLT1, ASXL1, PTPRO, CDKN2C, KAT6A, TNFAIP3, STAT6, HLA-A, KDM6A, RAD51D, RNF43, CD22, FGFR3, PIM1, PDGFRA, CYP1B1, H2BC12, FGF4, PDCD1LG2, RPA1, APC, BLM, DTX1, HSP90AA1, SULT1A1, SLCO1B3, MYC, PTCH1, PIK3CA, FOXO1, IKZF1, SZRD1, CASP8, CRLF2, RAD21, SOD2, BRIP1, FANCF, HDAC7, CIC, FANCG, CDK4, EED, ALOX12B, CD58, CCNE1, LMO1, ITPA, DNMT3A, H2AC16, RET, NPM1, GATA1, ETV4, RARA, NOTCH1, PDGFRB, VEGFA, H2BC17, PRKAR1A, TYMS, MITF
Column: pgen.1006501.s004.xlsx-F1_Gene_Lists-T6b

Genes (434): GRIN2A, EP300, CARD11, LZTR1, UMPS, CCN6, TIPARP, RPTOR, CDKN1B, PMS2, GSTP1, PTCH1, SDHD, ERCC2, FANCM, PPP2R1A, HSD3B1, EGFR, AR, PDGFRA, CEBPA, EPHA5, ASXL1, MAP2K4, ABCC4, CTNNB1, ETV1, SRC, SOD2, HLA-A, FGF7, CREBBP, GRM3, AKT3, MCL1, CCND1, KDM5A, U2AF1, STAT4, NFKBIA, GNAS, TSC2, SOX2, RSPO2, ABL2, ARID1B, PIK3C3, MAP3K1, PAX5, STAT3, BCL2, CSF1R, LRP2, AURKA, RET, TSHR, NFE2L2, GATA2, CHD4, JAK1, XPO1, PDK1, CCNE1, MED12, SLC22A2, GNA13, POLE, FAT1, FGF23, FIP1L1, PIK3CG, KLHL6, PRKN, ERRFI1, MTHFR, PLCG2, SLIT2, PREX2, ADGRA2, CRBN, SMAD4, MDM2, TMPRSS2, FBXW7, MAN1B1, NOTCH2, RUNX1, CASP8, FGFR4, BARD1, VEGFA, ARID2, PRKAR1A, MKNK1, EPHB4, RAD51, BCL6, MAP2K1, CYLD, PPARG, FGF3, DDR2, CUL4B, GNA11, CTCF, RAD50, TNKS2, ABCB1, NUDT1, FGF4, SZRD1, GATA4, UGT1A1, CDKN2C, SMARCA4, KDM5C, TBX3, RAD52, GID4, IKBKE, FANCC, DOT1L, SMAD3, CUL4A, PTCH2, SLCO1B3, SDHC, MAGI2, CYP2D6, EPHB1, CYP2C8, SMAD2, TERT, HSP90AA1, CBFB, APCDD1, CDK12, JUN, CDH20, SOX10, BRCA2, PDCD1LG2, KIT, TEK, ALOX12B, GALNT12, WT1, HLA-C, LTK, TRRAP, ATM, RAD51C, NUP93, PBRM1, PAK3, TNFRSF14, FOXP1, RANBP2, AMER1, NF2, DIS3, MITF, ERBB2, DDR1, IGF1R, CBL, MRE11, REL, BRCA1, IGF2, PHLPP2, MSH6, DICER1, PIK3CB, MERTK, ESR1, ERBB4, MKNK2, ACVR1B, AKT1, CDH1, BAP1, CD274, TP53, ATRX, GEN1, CDK4, LRP6, MST1R, PIK3C2B, AXIN1, EMSY, EZH2, PALB2, TAF1, BMPR1A, MYD88, GREM1, TENT5C, SOX9, BTG1, PRKCI, HNF1A, CHEK1, SULT1A1, KAT6A, CYP2C19, ERCC4, GLI1, CCND2, MYB, FGFR3, GATA3, NF1, CUL3, CRLF2, IRF2, TNF, CDK8, PAK5, BCOR, NBN, NOTCH1, BCORL1, PRSS1, CIC, IL7R, STAG2, FGF10, BTK, NCOR1, CYP3A5, FGF12, PTPRD, BCL2A1, ERBB3, SH2B3, SDHB, TGFBR2, SMARCD1, SPTA1, BCR, POLD1, LYN, FANCI, ARID1A, SPEN, RAC1, IRF4, MLH1, CRKL, FGFR1, TYRO3, KRAS, BRAF, PIK3C2G, IDH2, FGF6, SUFU, AXL, FLT3, PIK3R2, TNFAIP3, CDKN2A, QKI, CDKN1A, CYP3A4, IKZF1, PIK3R1, CDH5, TOP1, JAK2, IGF1, ROS1, RUNX1T1, LRP1B, SYK, RICTOR, KMT2A, SNCAIP, MYC, IDH1, SPOP, ALK, PNRC1, KDM6A, SMARCB1, GATA6, CHUK, FAT3, HLA-B, NKX2-1, RBM10, BRD4, BCL2L1, PRKDC, SOCS1, ITPA, SMO, STK11, FLCN, NTRK2, NRP2, FCGR3A, KDR, CYP17A1, ETV4, TOP2A, MAP2K2, XRCC2, EPHA6, TSC1, ETV5, NSD1, EPHB6, EWSR1, INPP4B, FLT1, BCL2L2, ABCG2, KMT2C, MEN1, CYP1B1, RNF43, VHL, ZNF703, PRDM1, TPMT, PARP2, NRAS, HRAS, PTEN, RAF1, RB1, NOTCH3, SF3B1, HOXB13, RARA, CD79A, FANCE, CDKN2B, BLM, PDGFRB, FRS2, TNKS, MTOR, FANCD2, ATR, MYCL, ABL1, ARFRP1, CD79B, PARP3, CDC73, DAXX, SLC19A1, GNAQ, SETD2, AKT2, INHBA, FH, PIK3CA, INSR, MEF2B, GABRA6, ERG, FGF14, FANCL, FUBP1, NQO1, BACH1, DNMT3A, MDM4, EPHA3, PRSS8, MSH2, TP53BP1, RAD51D, MAP3K13, MPL, ABCC2, FANCG, MYCN, FLT4, GSK3B, ZNF217, PARP1, APC, RPA1, ZNRF3, CHEK2, KEL, NPM1, LMO1, FGFR2, H3-3A, KEAP1, CTNNA1, NOTCH4, IRS2, FOXL2, RAD51B, SDHA, MET, RAD54L, FGF19, TYMS, CDK6, TET2, NTRK1, ABRAXAS1, EPHA7, PTPN11, CDH2, JAK3, CHD2, DPYD, ESR2, ETV6, BRIP1, XRCC3, ZBTB2, IGF2R, FANCA, FANCF, FAS, GATA1, HGF, AURKB, PARP4, NTRK3, ARAF, MUTYH, CCND3
Column: pgen.1006501.s004.xlsx-F1_Gene_Lists-T7

Genes (71): DAXX, CDKN2B, ARID1A, EP300, ROS1, AKT1, NF1, ATRX, CARD11, HGF, EPHB1, JAK1, SPOP, PTCH1, CUX1, PALB2, CPS1, BCOR, NRAS, CDKN1B, MAP2K4, NOTCH1, BRIP1, RB1, CREBBP, CCT6B, CDK4, MYCN, NOD1, CSF1R, CDKN2A, AXIN1, MDM4, CILK1, CDC73, MDM2, PBRM1, SMARCA4, LEF1, FGFR1, NCOR1, TSC1, NF2, ATR, RPTOR, ALK, NOTCH2, KRAS, EZH2, TSC2, MAP3K14, APC, MCL1, STK11, MSH3, MAP3K1, PRDM1, TP53, SETD2, PIK3CA, EGFR, STAG2, IDH2, FANCM, MTOR, FAT3, MLH1, PREX2, CD36, CIC, GRIN2A
Column: pgen.1006501.s005.xlsx-Sheet1-Gene
Caption: those that have an existing FDA approved or investigational therapy matches (see Methods and **S4 Table**)  Potentially actionable genes.All genes containing suspected driver variants and our call of whether the gene is potentially actionable. See Methods for more details.(XLSX)  Click here for additional data file

Paper: PMC5172533
